Source: Rummagene, which extracts columns of genes from supplementary tables. Genes are given as human symbols even where the study used another organism, and not in the table's order.

Genes (1307): AAK1 ABCD1 ABCD3 ABCF1 ABCF2 ABCF3 ABHD16A ABI1 ACAD9 ACAT1 ACIN1 ACOT9 ACSL3 ACTR1A ACTR1B ACTR2 ACTR3 ADAR ADGRL4 ADSL AFG2A AFG2B AGFG2 AGK AGPAT3 AGPAT4 AGPS AHCTF1 AHCY AHNAK AIMP1 AIMP2 AK1 AKAP9 AKT1 ALDH18A1 ALDH1A1 ALDH7A1 ALDOA ALG1 ALG11 ALG2 ALG5 ALG6 ALG8 ANGPT2 ANKHD1 ANKRD17 ANO10 ANXA1 AP2A1 AP2A2 AP2B1 AP2M1 AP3B1 AP3D1 AP3M1 AP3S1 APMAP APOBEC3F APOOL APRT ARAP3 ARCN1 ARF4 ARF5 ARF6 ARFGEF1 ARGLU1 ARHGAP17 ARHGAP18 ARHGEF2 ARID2 ARL1 ARL2 ARL6IP5 ARMCX1 ARMCX2 ARPC4 ARVCF ASCC3 ASPH ATAD2 ATAD2B ATAD3A ATAD3B ATL3 ATM ATP13A1 ATP1A1 ATP2A2 ATP5F1A ATP5F1B ATP5F1C ATP5MF ATP5MG ATP5PB ATP5PO ATP6AP2 ATP6V0A1 ATP6V0A2 ATP6V0D1 ATP6V1A ATP6V1H ATP9A ATRX ATXN2 ATXN2L B3GALT6 BANF1 BAZ1B BAZ2A BAZ2B BCAP31 BCAR1 BET1 BGN BLVRA BMS1 BMX BOP1 BPNT1 BRD7 BRIX1 BUB3 BYSL BZW1 BZW2 C1QBP C1orf35 CAD CALCRL CALD1 CAMK2D CAMK2G CAND1 CANX CAPN1 CAPN2 CAPRIN1 CAPZA1 CAPZA2 CAPZB CAV1 CAV2 CAVIN1 CAVIN2 CBX3 CBX5 CCAR1 CCDC71 CCN1 CCN2 CCT3 CCT4 CCT5 CCT6A CCT7 CD9 CDC40 CDC42BPB CDIPT CDK17 CDK5RAP2 CDK9 CDS2 CDYL CDYL2 CEBPZ CENPB CENPE CEP68 CEPT1 CERS2 CFL1 CGNL1 CHAMP1 CHCHD3 CHD1 CHD1L CHD2 CKAP4 CLPP CLPTM1 CLPTM1L CLTC CLU CMAS CNDP2 CNN3 CNOT1 CNOT12 CNOT2 CNOT3 CNOT7 CNOT9 CNRIP1 COIL COL18A1 COL4A2 COMT COPA COPB1 COPB2 COPE COPG1 COPG2 COTL1 COX4I1 COX5A COX5B COX7A2 COX7A2L COXFA4 CPQ CPT1A CRNKL1 CSE1L CSNK2A2 CTNNA1 CTNND1 CTPS1 CTSB CTSL CTSZ CTTN CUL1 CUL4A CWC22 CYB5R1 CYB5R3 CYBC1 CYFIP1 CYFIP2 CYP20A1 CYRIA DAB2 DAD1 DAP3 DAPK3 DARS1 DBN1 DBNL DCTN1 DDOST DDX1 DDX10 DDX17 DDX18 DDX21 DDX24 DDX27 DDX31 DDX3X DDX3Y DDX42 DDX47 DDX5 DDX50 DDX52 DDX54 DDX6 DECR2 DEGS1 DERL1 DERL2 DGAT1 DHCR24 DHCR7 DHRS7B DHX15 DHX30 DHX37 DHX57 DHX9 DICER1 DIMT1 DKC1 DNAJA1 DNAJA2 DNAJB4 DNAJC11 DNAJC13 DNAJC16 DNM2 DNTTIP2 DOCK1 DOCK4 DOCK6 DOCK9 DPM1 DPY19L1 DPY30 DPYSL2 DSG1 DSP DYNC1H1 DYNC1LI1 DYSF EBNA1BP2 EBP ECHDC1 ECI2 EDC4 EDNRB EEA1 EEF1G EEF2 EFEMP1 EFTUD2 EHD1 EHD2 EHD4 EIF2AK2 EIF2B1 EIF2B4 EIF2B5 EIF3A EIF3B EIF3D EIF3E EIF3F EIF3L EIF4A3 EIF4E2 EIF4G1 EIF4G2 ELAVL1 ELOVL1 EMC1 EMD ENDOD1 ENO1 EPRS1 ERAP1 ERAP2 ERCC3 ERLIN1 ERLIN2 ESYT1 ESYT2 ETFA EWSR1 EXOC4 EXOC5 EXOC6 EXOC7 EXOG FAF2 FAM120A FARP1 FARSA FARSB FASN FAU FBL FDPS FERMT3 FGF2 FLG2 FLII FLNA FLNB FLNC FLOT1 FLOT2 FLT4 FMNL2 FMNL3 FN1 FNDC3B FRG1 FRMD6 FRYL FSCN1 FTSJ3 FUS FXR1 FXR2 FYTTD1 G3BP1 G3BP2 G6PD GADD45GIP1 GALE GALK1 GANAB GAPDH GAR1 GART GBE1 GBF1 GCN1 GFPT1 GGH GIGYF2 GIMAP1 GIMAP4 GIMAP5 GIMAP8 GJA1 GLYR1 GMFG GNAI2 GNAS GNG12 GNL1 GNL2 GNL3 GOLGA7 GOLT1B GOSR2 GPI GPX4 GPX8 GSTK1 GSTT1 GTF2I GTPBP4 H1-0 H1-1 H1-10 H1-2 H1-4 H1-5 H3-3A H3-7 H4C1 HACD3 HACL2 HADHA HADHB HBA1 HDAC1 HDAC2 HDLBP HEATR1 HEATR5A HGS HGSNAT HHIP HID1 HIGD1A HIP1R HK1 HLA-A HM13 HMGA1 HMOX2 HNRNPA0 HNRNPA2B1 HNRNPA3 HNRNPAB HNRNPD HNRNPDL HNRNPF HNRNPH1 HNRNPH2 HNRNPK HNRNPL HNRNPM HNRNPR HNRNPU HNRNPUL1 HNRNPUL2 HP1BP3 HRNR HSD17B11 HSD17B12 HSD17B2 HSDL1 HSDL2 HSP90AA1 HSP90AB1 HSP90B1 HSPA5 HSPA8 HSPB1 HSPD1 HSPG2 HSPH1 HTRA1 HUWE1 HYAL2 HYOU1 IARS1 IDH2 IDH3B IDH3G IFI16 IFITM2 IGF2BP2 IGHMBP2 ILF2 ILF3 ILK IMMT INF2 INTS1 IPO11 IPO4 IPO5 IPO7 IPO8 IQGAP1 ISG20L2 ITPR2 ITPR3 JCAD JUP KAT7 KCTD12 KDELR1 KDELR2 KHDRBS1 KHSRP KIAA1217 KIF5B KLC1 KPNA1 KPNA3 KPNB1 KRI1 KRT1 KRT10 KRT14 KRT16 KRT17 KRT18 KRT2 KRT5 KRT6A KRT6C KRT7 KRT78 KRT9 KTN1 KYAT3 LAMA4 LAP3 LARP1 LARP7 LARS1 LAS1L LASP1 LBR LDHA LDHB LGALS1 LIG3 LIMA1 LLPH LMAN1 LMF2 LMNA LMNB2 LMO7 LPCAT3 LPGAT1 LPP LRFN1 LRRC40 LRRC8E LSM12 LTN1 LYAR MACF1 MACROH2A1 MAGED1 MAGED2 MAGT1 MAK16 MAN1B1 MAOA MAP1B MAP1S MAP2K2 MAP2K3 MAP4 MAP7D1 MAPRE1 MARCKS MATR3 MAVS MBD2 MBOAT7 MCCC1 MCU MDN1 MED19 MED23 MED24 MEPCE MFF MGST1 MGST3 MICOS13 MINK1 MLEC MMP14 MMRN1 MMRN2 MMS19 MOV10 MPDU1 MPV17 MROH1 MRPL13 MRPL15 MRPL18 MRPL19 MRPL2 MRPL20 MRPL21 MRPL22 MRPL23 MRPL24 MRPL27 MRPL28 MRPL3 MRPL30 MRPL32 MRPL35 MRPL37 MRPL38 MRPL39 MRPL4 MRPL41 MRPL42 MRPL43 MRPL44 MRPL45 MRPL47 MRPL49 MRPL50 MRPL51 MRPL57 MRPL58 MRPL9 MRPS10 MRPS14 MRPS15 MRPS16 MRPS17 MRPS18B MRPS2 MRPS21 MRPS22 MRPS23 MRPS24 MRPS25 MRPS27 MRPS30 MRPS31 MRPS34 MRPS35 MRPS5 MRPS7 MRPS9 MRTO4 MSN MT-ATP6 MT-CO2 MT-CO3 MT-ND1 MT-ND4 MT-ND5 MTA1 MTA2 MTCH2 MTDH MTG1 MTHFD1 MTMR10 MTOR MVP MYBBP1A MYH10 MYH9 MYL6 MYO1B MYO1C MYO1D MYO1E MYO5A MYO5C MYO6 MYO9B MYOF NAA10 NAMPT NAT10 NBAS NCKAP1 NCLN NDUFA10 NDUFA13 NDUFA8 NDUFA9 NDUFB10 NDUFB11 NDUFB3 NDUFB4 NDUFB5 NDUFB8 NDUFB9 NDUFC2 NDUFS5 NDUFS7 NECAP2 NES NFATC2 NFIB NHP2 NHSL2 NID1 NKRF NKTR NLRX1 NMNAT1 NNMT NNT NOC2L NOC3L NOC4L NOL9 NOLC1 NOM1 NONO NOP10 NOP2 NOP56 NOP58 NOP9 NPEPPS NPM1 NRM NSA2 NSF NSFL1C NSUN2 NSUN4 NT5E NTN4 NUCLEOLIN NUDT4 NUFIP2 NUMA1 NUP160 NUP188 NUP205 NUP85 NUP93 NVL NXN OCIAD2 OPA1 OSBPL3 OTOF OTUD4 OXA1L OXSR1 PABPC1 PAK2 PALD1 PALM2AKAP2 PAPSS2 PARP1 PARP2 PATL1 PAWR PBRM1 PC PCBP1 PCBP2 PCID2 PCNT PDCD11 PDCD6IP PDE2A PDIA6 PDLIM1 PDLIM7 PDS5A PDS5B PES1 PEX11B PEX16 PFKL PFKP PFN1 PGAM5 PGK1 PGM2L1 PGM3 PGM5 PHB1 PHB2 PHF2 PHIP PHKB PIEZO1 PIGK PIGS PIGT PIGU PIK3R4 PIP4K2A PIP4K2C PKM PKN1 PKP2 PLA2G4C PLCG2 PLEC PLPP1 PLSCR4 PML PNN PNO1 PNPLA6 POGZ PON2 PPFIBP1 PPIA PPIB PPM1F PPP1R13L PPP2R2A PPP2R5D PPT1 PRCP PRDX1 PRDX2 PRDX3 PRDX5 PRDX6 PRKAA1 PRKACA PRKACB PRKAG1 PRKAR2A PRKCH PRKDC PRORP PRP4K PRPF19 PRPF31 PRPF40A PRPF6 PRPF8 PRRC2A PRRC2B PRRC2C PRXL2A PSMC1 PSMC2 PSMC3 PSMC4 PSMC5 PSMC6 PSMD11 PSMD14 PSMD2 PSMD3 PSMD5 PSMD6 PSME2 PTBP1 PTCD3 PTDSS1 PTK2 PTPN1 PTPN23 PTPRE PTX3 PUM1 PUM3 PURB PWP1 PXDN PXN PYCR1 PYGB PYGL QKI RAB13 RAB14 RAB18 RAB1A RAB21 RAB29 RAB32 RAB3B RAB5A RAB5B RAB5C RABGAP1 RAC1 RACK1 RAD23B RAI14 RALY RAN RANBP2 RARS1 RARS2 RASAL3 RASIP1 RBBP6 RBM14 RBM15 RBM25 RBM28 RBM34 RBM39 RBMS2 RCC1 RDH11 RECQL RELA RELN RER1 RETREG3 RETSAT RFC1 RFT1 RHEB RHOG RIC8A RMP64 RNF213 RNPS1 RO60 RP9 RPF2 RPL10 RPL10A RPL11 RPL12 RPL13 RPL13A RPL14 RPL15 RPL17 RPL18 RPL18A RPL19 RPL21 RPL22 RPL23 RPL23A RPL24 RPL27 RPL27A RPL28 RPL29 RPL3 RPL30 RPL31 RPL32 RPL34 RPL35 RPL35A RPL36 RPL36A RPL38 RPL4 RPL5 RPL6 RPL7 RPL7A RPL7L1 RPL8 RPL9 RPLP2 RPN1 RPN2 RPS11 RPS12 RPS13 RPS14 RPS15A RPS16 RPS17 RPS18 RPS2 RPS20 RPS23 RPS24 RPS25 RPS27L RPS3 RPS3A RPS4X RPS4Y1 RPS5 RPS6 RPS7 RPS8 RPS9 RPSA RRBP1 RRP1 RRP12 RRP1B RRP8 RRP9 RRS1 RSF1 RSL1D1 RTCB RTN4 RTRAF RUVBL2 S100A13 S100A6 SAMHD1 SAMM50 SAP18 SAR1A SART3 SCD5 SCRIB SCYL1 SCYL2 SDAD1 SDCBP SEC11A SEC16A SEC22B SEC23A SEC23IP SEC24B SEC24C SEC31A SEC61B SEC63 SENP3 SERBP1 SERPINB9 SERPINE1 SERPINH1 SF1 SF3B1 SF3B3 SF3B6 SFPQ SFXN1 SFXN3 SLC16A1 SLC16A3 SLC25A1 SLC25A11 SLC25A12 SLC25A13 SLC25A17 SLC25A24 SLC25A3 SLC25A4 SLC25A5 SLC25A6 SLC27A1 SLC27A4 SLC30A7 SLC33A1 SLC35B2 SLC35E1 SMARCA1 SMARCA2 SMARCA4 SMARCA5 SMARCB1 SMARCC2 SMARCE1 SMPD4 SNRNP200 SNRNP70 SNRPA1 SNRPD1 SNRPD2 SNRPD3 SNRPE SNRPF SNTB2 SNU13 SON SORBS2 SP100 SPATS2L SPNS1 SPTAN1 SPTBN1 SPTLC1 SPTLC2 SQOR SREK1IP1 SRP14 SRP68 SRP72 SRPRA SRPRB SRPX SRRM2 SRSF10 SSR1 SSR4 STAM STARD3NL STAT1 STAT3 STAU1 STAU2 STING1 STOM STOML2 STT3A STT3B SUCLG1 SUN1 SUN2 SUPT16H SUPT5H SURF4 SYNCRIP SYNE2 SYNE3 SYNM SYNPO TAF2 TAGLN2 TANC1 TAOK2 TAP1 TAP2 TARBP2 TARDBP TBC1D5 TBCD TBK1 TBL2 TCF25 TCIRG1 TCOF1 TCP1 TECR TELO2 TEX10 TFG TFRC TGM2 THADA THBS1 THRAP3 TIMM50 TIMP3 TINAGL1 TJP1 TJP2 TKT TLCD3A TLN1 TM6SF1 TM9SF1 TM9SF3 TMED10 TMED9 TMEM11 TMEM115 TMEM120A TMEM128 TMEM14C TMEM165 TMEM168 TMEM214 TMEM245 TMEM256 TMEM33 TMEM43 TMEM97 TMPO TMPPE TMT1A TMTC3 TMUB1 TNPO1 TNPO3 TNRC18 TNRC6B TNS1 TNS3 TOM1 TOMM40 TOP1 TOP2A TOP2B TOR1AIP1 TOR4A TP53BP1 TPP1 TPR TRADD TRAM1 TRAM2 TRIM26 TRIM56 TRIOBP TRIP12 TRMT10C TRPM4 TRPV2 TSFM TSLIG3A TTC27 TTF1 TTN TUBA4A TUBB TUBB3 TUBB4B TUBB6 TUBGCP2 TUBGCP3 TUBGCP4 TUFM TUT7 TWF2 TXNDC5 U2AF2 UACA UBAP2 UBAP2L UBE2L3 UBE3B UBE3C UBR4 UBTF UFL1 UGDH UNC45A UPF1 UQCRC2 URB1 USP9X UTP18 UTP20 UTP3 UTRN VAC14 VAPA VAPB VARS1 VASP VDAC1 VDAC2 VDAC3 VIM VKORC1L1 VMP1 VPS13C VPS35 VPS35L VPS52 VRK2 VWF WARS1 WASHC4 WASHC5 WDR1 WDR3 WDR37 WDR74 WFS1 WNK1 WWTR1 XAB2 XPO1 XPO7 XPOT XRCC5 XRN1 XRN2 YARS1 YBX1 YBX3 YIF1A YIF1B YLPM1 YTHDC1 YTHDC2 YTHDF2 YTHDF3 YWHAQ YWHAZ ZC3H18 ZC3HAV1 ZCCHC17 ZDHHC13 ZFR ZNF207 ZNF280C ZNF326 ZNF512 ZNF622 ZNF768 ZNF800 ZYX
Column: 41467_2024_51918_MOESM5_ESM.xlsx-Impute-Unnamed_2

Genes (687): AAK1 ABCF2 ABCF3 ABI1 ACAD9 ACIN1 ACOT9 ACSL3 ADGRL4 AGFG2 AGPAT3 AGPAT4 AGPS AHCTF1 AHNAK AIMP1 AKAP9 ALDOA ALG1 ALG6 ALG8 ANGPT2 ANKHD1 ANXA1 AP2A1 AP2B1 AP2M1 AP3B1 AP3D1 AP3S1 APOBEC3F APRT ARAP3 ARF5 ARGLU1 ARID2 ARL6IP5 ARMCX1 ARVCF ASCC3 ASPH ATAD2 ATAD2B ATAD3B ATP2A2 ATP5F1A ATP5F1C ATP5MF ATP5MG ATP5PB ATP6V0A1 ATP6V0A2 ATP6V0D1 ATRX ATXN2 ATXN2L B3GALT6 BANF1 BAZ2A BAZ2B BCAP31 BCAR1 BET1 BGN BMX BOP1 BRIX1 BUB3 BZW1 C1orf35 CALD1 CAMK2D CAPN2 CAPRIN1 CAPZA1 CAPZA2 CAV1 CBX3 CBX5 CCAR1 CCN1 CCN2 CCT4 CCT6A CDK9 CDS2 CDYL2 CEBPZ CENPB CHAMP1 CHCHD3 CHD1 CHD1L CHD2 CKAP4 CLPTM1 CLPTM1L CLTC CNDP2 CNN3 CNOT1 CNOT12 CNOT2 CNOT9 COIL COL18A1 COL4A2 COPA COPB1 COPB2 COPE COPG1 COX4I1 COX5A COX5B COX7A2 COX7A2L COXFA4 CRNKL1 CSE1L CSNK2A2 CTNNA1 CTNND1 CTPS1 CTTN CWC22 DAB2 DAP3 DARS1 DBNL DCTN1 DDOST DDX1 DDX10 DDX17 DDX18 DDX21 DDX24 DDX31 DDX3X DDX42 DDX5 DDX50 DDX52 DDX6 DECR2 DEGS1 DHCR24 DHX15 DHX30 DHX37 DHX57 DHX9 DIMT1 DNAJB4 DNAJC16 DNM2 DNTTIP2 DOCK9 DPY19L1 DPY30 DPYSL2 DSG1 DYSF EBNA1BP2 EBP EDC4 EIF2AK2 EIF2B4 EIF3D EIF4A3 EIF4E2 EIF4G1 EIF4G2 EMD ENDOD1 ENO1 EPRS1 ERAP2 ERLIN1 ERLIN2 ESYT2 EXOC4 FAF2 FAM120A FARP1 FBL FERMT3 FGF2 FLG2 FLII FLNA FLNC FLOT1 FLOT2 FN1 FNDC3B FRG1 FRMD6 FRYL FSCN1 FUS FXR1 FXR2 FYTTD1 G3BP1 GAPDH GART GBE1 GBF1 GIGYF2 GIMAP5 GLYR1 GNAI2 GNG12 GNL2 GNL3 GPI GPX4 H1-4 H1-5 H3-3A H3-7 HADHA HDAC1 HDAC2 HGS HK1 HLA-A HM13 HMGA1 HNRNPA0 HNRNPA2B1 HNRNPA3 HNRNPF HNRNPH1 HNRNPK HNRNPL HNRNPM HNRNPR HNRNPU HNRNPUL2 HP1BP3 HRNR HSD17B2 HSP90AB1 HSPA5 HSPA8 HUWE1 IARS1 IDH2 IDH3B IFI16 IGF2BP2 ILF2 ILF3 IMMT INF2 IPO7 IQGAP1 ISG20L2 ITPR2 ITPR3 JCAD JUP KAT7 KCTD12 KHDRBS1 KHSRP KIF5B KLC1 KPNA1 KPNA3 KPNB1 KRT1 KRT10 KRT14 KRT16 KRT17 KRT18 KRT5 KRT6A KRT6C KRT7 KRT9 KTN1 KYAT3 LARP1 LARP7 LARS1 LASP1 LDHA LIG3 LIMA1 LMAN1 LMF2 LMNA LMNB2 LMO7 LSM12 MACF1 MACROH2A1 MAGT1 MAN1B1 MAOA MAP1B MAP1S MAP2K2 MAP4 MAP7D1 MAPRE1 MARCKS MATR3 MBD2 MBOAT7 MCU MEPCE MGST3 MICOS13 MINK1 MLEC MMRN1 MRPL13 MRPL18 MRPL22 MRPL27 MRPL28 MRPL30 MRPL37 MRPL38 MRPL39 MRPL45 MRPL47 MRPL57 MRPL58 MRPL9 MRPS16 MRPS17 MRPS18B MRPS2 MRPS21 MRPS22 MRPS25 MRPS27 MRPS30 MRPS34 MRPS5 MRPS7 MT-ATP6 MT-CO2 MT-ND4 MTA1 MTCH2 MTG1 MVP MYBBP1A MYH9 MYL6 MYO1C MYO1D MYOF NAMPT NAT10 NCKAP1 NDUFA13 NDUFA9 NDUFB10 NDUFB11 NDUFB3 NDUFB4 NDUFB8 NDUFB9 NECAP2 NES NFATC2 NKRF NKTR NLRX1 NMNAT1 NNT NOC2L NOC3L NOLC1 NONO NOP2 NOP56 NOP58 NPM1 NSA2 NSFL1C NSUN2 NT5E NTN4 NUCLEOLIN NUDT4 NUFIP2 NUMA1 NVL OCIAD2 OTOF OTUD4 OXSR1 PABPC1 PALM2AKAP2 PARP1 PAWR PBRM1 PCBP1 PCBP2 PCID2 PCNT PDCD11 PDCD6IP PDIA6 PDLIM1 PDLIM7 PDS5B PES1 PEX11B PFKL PFKP PGAM5 PGM3 PHB1 PHB2 PHIP PIGK PIGS PIGT PKN1 PKP2 PLEC PLSCR4 PML PNN POGZ PON2 PPFIBP1 PPM1F PPP2R2A PPP2R5D PRDX3 PRKACB PRKAR2A PRPF40A PRPF6 PRRC2A PRRC2C PSMC5 PTBP1 PTK2 PTPN1 PTPN23 PUM1 PXN PYGB RAB14 RAB5A RAB5B RABGAP1 RAD23B RAI14 RALY RAN RANBP2 RARS1 RBM14 RBM15 RBM28 RBM34 RBMS2 RELA RELN RER1 RFC1 RFT1 RNPS1 RP9 RPF2 RPL10 RPL10A RPL11 RPL12 RPL13A RPL14 RPL15 RPL17 RPL18 RPL18A RPL21 RPL22 RPL23 RPL23A RPL27 RPL3 RPL30 RPL31 RPL34 RPL35A RPL36 RPL36A RPL4 RPL5 RPL6 RPL7A RPL8 RPLP2 RPN1 RPN2 RPS13 RPS14 RPS15A RPS2 RPS20 RPS23 RPS24 RPS27L RPS3 RPS3A RPS4X RPS4Y1 RPS7 RPS8 RPS9 RPSA RRBP1 RRP1 RRP1B RRP8 RRS1 RSF1 RTCB RTN4 RTRAF SAMM50 SAP18 SCD5 SEC16A SEC22B SEC23A SEC23IP SEC24C SEC31A SEC61B SEC63 SERPINE1 SERPINH1 SF1 SF3B3 SFPQ SFXN3 SLC25A1 SLC25A11 SLC25A12 SLC25A6 SLC35B2 SMARCA2 SMARCA4 SMARCA5 SMARCC2 SNRNP200 SNRPA1 SNRPD1 SNRPD2 SNRPD3 SNTB2 SNU13 SON SORBS2 SP100 SPATS2L SPNS1 SPTAN1 SREK1IP1 SRP14 SRP68 SRP72 SRPRA SRPRB SRPX SRRM2 SSR1 SSR4 STAM STAT3 STAU1 STAU2 STOM STT3A STT3B SUN1 SUN2 SUPT16H SUPT5H SYNE2 SYNM TAP2 TARBP2 TARDBP TBC1D5 TBK1 TBL2 TCIRG1 TCOF1 TCP1 TECR TFG TGM2 THBS1 THRAP3 TIMP3 TJP1 TJP2 TKT TLN1 TM9SF1 TM9SF3 TMED10 TMEM120A TMEM128 TMEM14C TMEM245 TMEM256 TMEM43 TMT1A TMUB1 TNPO1 TNRC18 TNRC6B TNS1 TNS3 TOM1 TOMM40 TOP1 TOP2A TOP2B TOR1AIP1 TOR4A TRAM1 TRIOBP TRMT10C TRPV2 TUBB TUBB3 TUBB4B TUBB6 TUFM TUT7 TWF2 U2AF2 UACA UBAP2L UBR4 UBTF UFL1 UNC45A UQCRC2 URB1 UTRN VAPA VDAC1 VDAC2 VDAC3 VIM VRK2 WDR1 WDR37 WFS1 WNK1 WWTR1 XAB2 XRN1 XRN2 YARS1 YBX1 YTHDC1 YTHDC2 YTHDF2 YTHDF3 YWHAZ ZC3H18 ZDHHC13 ZNF207 ZNF280C ZNF326 ZNF800 ZYX
Column: 41467_2024_51918_MOESM5_ESM.xlsx-BA_v_B-Unnamed_2

Genes (383): ACACA ACADVL ACAT1 ACO2 ACTN4 ACTR1A ACTR2 ADAMTS4 ADK ADRM1 AFDN AHCY AHNAK ALDH18A1 ALDH1A1 ALDOA ANGPT2 ANXA1 APRT ARF4 ARF6 ARGLU1 ARL1 ARPC4 ATIC ATP5F1A ATP5F1B ATP5F1C ATP5MG BANF1 BGN C1QTNF5 C1orf35 CALR CAND1 CANX CAPN1 CAPN2 CAPZA2 CASP14 CAV1 CAVIN1 CAVIN2 CCN2 CCT2 CCT3 CCT4 CCT6A CCT7 CCT8 CD99 CDC42 CDH5 CFL1 CLIC1 CLIP1 CLTC CLU COL18A1 COL4A2 COPA COPB2 COPG1 CP CPQ CS CTNNA1 CTNNB1 CTNND1 CTSA CTSD CYB5R3 DCD DDOST DDX5 DECR1 DHX9 DNM1L DPM1 DPYSL2 DSG1 DSP DYNC1H1 DYSF ECHS1 EEF1G EEF2 EFEMP1 EHD2 EHD4 EIF4A1 EMILIN1 ENO1 EPB41L2 EPB41L3 ETFA ETFB FABP5 FASN FAU FERMT3 FLG2 FLNA FLNB FLNC FLOT2 FN1 FSCN1 GANAB GAPDH GNAS GNG12 GPX1 GSN GSTK1 GSTP1 H1-0 H1-10 H1-2 H1-5 H4C1 HADHA HADHB HHIP HK1 HLA-A HLA-B HMCN1 HNRNPA0 HNRNPA2B1 HNRNPA3 HNRNPK HNRNPM HNRNPU HP1BP3 HRNR HSD17B12 HSP90AA1 HSP90AB1 HSP90B1 HSPA5 HSPA8 HSPA9 HSPB1 HSPD1 HSPG2 HSPH1 HTRA1 IARS1 IARS2 IDH2 IFI16 IGF2BP2 ILK IMMT IMPDH2 IQGAP1 JUP KCTD12 KIAA1217 KPNB1 KRT1 KRT10 KRT14 KRT16 KRT17 KRT2 KRT27 KRT28 KRT4 KRT5 KRT6A KRT6B KRT6C KRT77 KRT78 KRT80 KRT9 LAMA4 LAMB1 LAMC1 LDHA LGALS1 LMNA LRPPRC LTBP1 LYPLA2 MACROH2A1 MAOA MARCKS MARCKSL1 MCCC1 MEGF6 MGST3 MMRN1 MMRN2 MSN MTCH2 MVP MYH10 MYH9 MYL6 MYO1B MYO1C MYO1D MYOF NDUFA10 NID1 NT5E NTN4 PC PCBP1 PCCA PCCB PDCD6IP PDHA1 PDIA3 PDIA6 PECAM1 PFKP PFN1 PGD PGK1 PHB1 PHB2 PICALM PKM PLEC PLOD1 PLS3 PLSCR4 POSTN PPFIBP1 PPIA PRDX1 PRDX2 PRDX5 PRDX6 PRKDC PRMT1 PRXL2A PSMC1 PTX3 PXDN RAB10 RAB14 RAB35 RAB5C RAB7A RAB8B RACK1 RALA RALB RAN RAP1B RARS1 RASIP1 RBM39 RELN RNH1 RP9 RPL10 RPL10A RPL11 RPL12 RPL13 RPL14 RPL15 RPL17 RPL18 RPL18A RPL19 RPL21 RPL22 RPL23 RPL23A RPL24 RPL27 RPL27A RPL28 RPL29 RPL3 RPL30 RPL31 RPL32 RPL34 RPL35 RPL35A RPL36 RPL36A RPL36AL RPL37A RPL38 RPL4 RPL5 RPL6 RPL7 RPL7A RPL8 RPL9 RPLP2 RPN1 RPN2 RPS11 RPS13 RPS14 RPS15A RPS16 RPS17 RPS18 RPS19 RPS2 RPS20 RPS23 RPS24 RPS25 RPS27 RPS3 RPS3A RPS4X RPS5 RPS6 RPS7 RPS8 RPS9 RPSA RRAS RRBP1 RSU1 RTN4 S100A11 S100A16 S100A9 SAR1A SEC22B SEC31A SERPINE1 SERPINH1 SFPQ SLC25A3 SND1 SPTAN1 SPTBN1 SQOR SREK1IP1 SRPX STOM SYTL4 TCP1 TGM2 TGM3 THBS1 TIMP3 TINAGL1 TJP1 TLN1 TMEM33 TPI1 TPP1 TST TUBB4B TUBB6 TUFM UBA1 UQCRC2 USO1 VAT1 VCP VDAC1 VDAC2 VDAC3 VIM VPS35 VWF WARS1 WDR1 XRCC5 XRCC6 YBX1 YWHAG YWHAQ YWHAZ ZCCHC17
Column: 41467_2024_51918_MOESM9_ESM.xlsx-Proteins-Unnamed_2

Genes (378): ACACA ACADVL ACAT1 ACO2 ACTN4 ACTR1A ACTR2 ADAMTS4 ADK ADRM1 AFDN AHCY AHNAK ALDH18A1 ALDH1A1 ALDOA ANGPT2 ANXA1 APRT ARF4 ARF6 ARGLU1 ARL1 ARPC4 ATP5F1A ATP5F1B ATP5F1C ATP5MG BANF1 BGN C1QTNF5 C1orf35 CALR CAND1 CANX CAPN1 CAPN2 CAPZA2 CASP14 CAV1 CAVIN1 CAVIN2 CCN2 CCT2 CCT3 CCT4 CCT6A CCT7 CCT8 CD99 CDC42 CDH5 CFL1 CLIC1 CLIP1 CLTC CLU COL18A1 COL4A2 COPA COPB2 COPG1 CP CPQ CS CTNNA1 CTNNB1 CTNND1 CTSD CYB5R3 DCD DDOST DDX5 DECR1 DHX9 DNM1L DPM1 DPYSL2 DSG1 DSP DYNC1H1 DYSF EEF1G EEF2 EFEMP1 EHD2 EHD4 EIF4A1 EMILIN1 ENO1 EPB41L2 EPB41L3 ETFA ETFB FABP5 FASN FAU FERMT3 FLG2 FLNA FLNB FLNC FLOT2 FN1 FSCN1 GANAB GAPDH GNAS GNG12 GPX1 GSN GSTK1 GSTP1 H1-0 H1-10 H1-2 H1-5 H4C1 HADHA HADHB HHIP HK1 HLA-A HLA-B HMCN1 HNRNPA0 HNRNPA2B1 HNRNPA3 HNRNPK HNRNPM HNRNPU HRNR HSD17B12 HSP90AA1 HSP90AB1 HSP90B1 HSPA5 HSPA8 HSPA9 HSPB1 HSPD1 HSPG2 HSPH1 HTRA1 IARS1 IARS2 IDH2 IFI16 IGF2BP2 ILK IMMT IMPDH2 IQGAP1 JUP KCTD12 KIAA1217 KPNB1 KRT1 KRT10 KRT14 KRT16 KRT17 KRT2 KRT27 KRT28 KRT4 KRT5 KRT6A KRT6B KRT6C KRT77 KRT78 KRT80 KRT9 LAMA4 LAMB1 LAMC1 LDHA LGALS1 LMNA LRPPRC LYPLA2 MACROH2A1 MAOA MARCKS MARCKSL1 MCCC1 MEGF6 MGST3 MMRN1 MMRN2 MSN MTCH2 MVP MYH10 MYH9 MYL6 MYO1B MYO1C MYO1D MYOF NDUFA10 NID1 NT5E NTN4 PC PCBP1 PCCA PCCB PDCD6IP PDHA1 PDIA3 PDIA6 PECAM1 PFKP PFN1 PGD PGK1 PHB1 PHB2 PICALM PKM PLEC PLOD1 PLS3 PLSCR4 POSTN PPFIBP1 PPIA PRDX1 PRDX2 PRDX5 PRDX6 PRKDC PRMT1 PRXL2A PSMC1 PTX3 PXDN RAB10 RAB14 RAB35 RAB5C RAB7A RAB8B RACK1 RALA RALB RAN RAP1B RARS1 RASIP1 RBM39 RELN RNH1 RP9 RPL10 RPL10A RPL11 RPL12 RPL13 RPL14 RPL15 RPL17 RPL18 RPL18A RPL19 RPL21 RPL22 RPL23 RPL23A RPL24 RPL27 RPL27A RPL28 RPL29 RPL3 RPL30 RPL31 RPL32 RPL34 RPL35 RPL35A RPL36 RPL36A RPL36AL RPL37A RPL38 RPL4 RPL5 RPL6 RPL7 RPL7A RPL8 RPL9 RPLP2 RPN1 RPN2 RPS11 RPS13 RPS14 RPS15A RPS16 RPS17 RPS18 RPS19 RPS2 RPS20 RPS23 RPS24 RPS25 RPS27 RPS3 RPS3A RPS4X RPS5 RPS6 RPS7 RPS8 RPS9 RPSA RRAS RRBP1 RSU1 RTN4 S100A11 S100A16 S100A9 SAR1A SEC22B SEC31A SERPINE1 SERPINH1 SFPQ SLC25A3 SND1 SPTAN1 SPTBN1 SQOR SREK1IP1 SRPX STOM SYTL4 TCP1 TGM2 TGM3 THBS1 TIMP3 TINAGL1 TJP1 TLN1 TMEM33 TPI1 TPP1 TST TUBB4B TUBB6 TUFM UBA1 UQCRC2 USO1 VAT1 VCP VDAC1 VDAC2 VDAC3 VIM VPS35 VWF WARS1 WDR1 XRCC5 XRCC6 YBX1 YWHAG YWHAQ YWHAZ ZCCHC17
Column: 41467_2024_51918_MOESM9_ESM.xlsx-Impute-Unnamed_2

Genes (405): ACACA ACADVL ACAT1 ACO2 ACTG1 ACTN4 ACTR1A ACTR2 ACTR3 ADAMTS4 ADK ADRM1 AFDN AHCY AHNAK ALDH18A1 ALDH1A1 ALDOA ANGPT2 ANXA1 ANXA2 AP1B1 AP2A1 APRT ARF3 ARF4 ARF6 ARGLU1 ARL1 ARL8B ARPC4 ATP2B3 ATP5F1A ATP5F1B ATP5F1C ATP5MG BANF1 BGN C1QTNF5 C1orf35 CALR CAND1 CANX CAPN1 CAPN2 CAPZA2 CASP14 CAV1 CAVIN1 CAVIN2 CCN2 CCT2 CCT3 CCT4 CCT6A CCT7 CCT8 CD99 CDC42 CDH5 CFL1 CLIC1 CLIP1 CLTC CLU COL18A1 COL4A2 COPA COPB2 COPG1 CP CPQ CS CTNNA1 CTNNB1 CTNND1 CTSD CYB5R3 DCD DDOST DDX39A DDX3X DDX5 DECR1 DHX9 DNM1L DPM1 DPYSL2 DSG1 DSP DYNC1H1 DYSF EEF1A1 EEF1G EEF2 EFEMP1 EHD2 EHD4 EIF4A1 EIF5A EMILIN1 ENO1 EPB41L2 EPB41L3 ETFA ETFB FABP4 FABP5 FASN FAU FERMT3 FLNA FLNB FLOT2 FN1 FSCN1 FYN GANAB GAPDH GNA11 GNAI2 GNAS GNB1 GNG12 GPX1 GSN GSTK1 GSTP1 H1-0 H1-10 H1-2 H1-5 H2AX H2BC13 H2BC21 H3C15 H4C1 HADHA HADHB HHIP HK1 HLA-A HLA-B HMCN1 HNRNPA0 HNRNPA1 HNRNPA2B1 HNRNPA3 HNRNPC HNRNPD HNRNPH1 HNRNPK HNRNPM HNRNPU HSD17B12 HSP90AA1 HSP90AB1 HSP90B1 HSPA5 HSPA6 HSPA8 HSPA9 HSPB1 HSPD1 HSPG2 HSPH1 HTRA1 IARS1 IARS2 IDH2 IFI16 IGF2BP2 ILK IMMT IMPDH2 IQGAP1 JUP KCTD12 KIAA1217 KPNB1 KRT6B LAMA4 LAMB1 LAMC1 LDHA LGALS1 LGALS9 LMNA LRPPRC LYPLA2 MACROH2A1 MAOA MARCKS MARCKSL1 MCCC1 MEGF6 MGST3 MMRN1 MMRN2 MSN MTCH2 MVP MYH10 MYH9 MYL12A MYL6 MYO1B MYO1C MYO1D MYOF NDUFA10 NID1 NT5E NTN4 PC PCBP1 PCCA PCCB PDCD6IP PDHA1 PDIA3 PDIA6 PECAM1 PFKP PFN1 PGD PGK1 PHB1 PHB2 PICALM PKM PLEC PLOD1 PLS3 PLSCR4 POSTN PPFIBP1 PPIA PPP2R1A PRDX1 PRDX2 PRDX5 PRDX6 PRKDC PRMT1 PRXL2A PSMC1 PTX3 PXDN RAB10 RAB11A RAB14 RAB1B RAB2A RAB35 RAB5C RAB6A RAB7A RAB8B RACK1 RALA RALB RAN RAP1B RARS1 RASIP1 RBM39 RELN RNH1 RP9 RPL10 RPL10A RPL11 RPL12 RPL13 RPL13A RPL14 RPL15 RPL17 RPL18 RPL18A RPL19 RPL21 RPL22 RPL23 RPL23A RPL24 RPL26 RPL27 RPL27A RPL28 RPL29 RPL3 RPL30 RPL31 RPL32 RPL34 RPL35 RPL35A RPL36 RPL36A RPL36AL RPL37A RPL38 RPL4 RPL5 RPL6 RPL7 RPL7A RPL8 RPL9 RPLP0 RPLP2 RPN1 RPN2 RPS10 RPS11 RPS13 RPS14 RPS15A RPS16 RPS17 RPS18 RPS19 RPS2 RPS20 RPS23 RPS24 RPS25 RPS26 RPS27 RPS27A RPS3 RPS3A RPS4X RPS4Y1 RPS5 RPS6 RPS7 RPS8 RPS9 RPSA RRAS RRBP1 RSU1 RTN4 S100A11 S100A16 S100A9 SAR1A SEC22B SEC31A SEMG1 SERPINE1 SERPINH1 SFPQ SLC25A3 SLC25A5 SND1 SPTAN1 SPTBN1 SQOR SREK1IP1 SRPX STOM SYTL4 TCP1 TGM2 TGM3 THBS1 TIMP3 TINAGL1 TJP1 TLN1 TMEM33 TPI1 TPM1 TPP1 TST TUBA1C TUBB TUBB4B TUBB6 TUFM UBA1 UQCRC2 USO1 VAT1 VCP VDAC1 VDAC2 VDAC3 VIM VPS35 VWF WARS1 WDR1 XRCC5 XRCC6 YBX1 YWHAB YWHAG YWHAQ YWHAZ ZCCHC17
Column: 41467_2024_51918_MOESM9_ESM.xlsx-Uncurated-PM-Unnamed_1

Genes (253): ACACA ACTG1 ACTN4 ACTR2 ACTR3 ADAMTS4 ADK ADRM1 AFDN AHCY AHNAK ALDH18A1 ALDH1A1 ALDOA ANGPT2 ANXA1 ANXA2 AP1B1 AP2A1 APRT ARF3 ARF4 ARF6 ARGLU1 ARL1 ARL8B ARPC4 ATP2B3 BGN C1QTNF5 C1orf35 CALR CAND1 CANX CAPN1 CAPN2 CAPZA2 CASP14 CAV1 CAVIN1 CAVIN2 CCN2 CCT2 CCT3 CCT6A CCT7 CCT8 CD99 CDC42 CDH5 CFL1 CLIC1 CLTC CLU COL18A1 COL4A2 COPA COPB2 COPG1 CP CPQ CTNNA1 CTNNB1 CTNND1 CTSD CYB5R3 DCD DDOST DDX3X DNM1L DPM1 DPYSL2 DSG1 DSP DYNC1H1 DYSF EEF2 EFEMP1 EHD2 EHD4 EMILIN1 ENO1 EPB41L2 EPB41L3 FABP5 FASN FERMT3 FLNA FLNB FLOT2 FN1 FSCN1 FYN GANAB GAPDH GNA11 GNAI2 GNB1 GNG12 GPX1 GSN GSTK1 GSTP1 HHIP HK1 HLA-A HLA-B HMCN1 HNRNPA2B1 HNRNPK HNRNPM HNRNPU HSP90AA1 HSP90AB1 HSP90B1 HSPA6 HSPA8 HSPB1 HSPG2 HSPH1 HTRA1 ILK IMPDH2 IQGAP1 JUP KCTD12 KIAA1217 KPNB1 KRT6B LAMA4 LAMB1 LAMC1 LDHA LGALS1 LGALS9 LMNA LYPLA2 MARCKS MARCKSL1 MEGF6 MMRN1 MMRN2 MSN MVP MYH10 MYH9 MYL12A MYL6 MYO1B MYO1C MYO1D MYOF NID1 NT5E NTN4 PCBP1 PDCD6IP PDIA3 PDIA6 PECAM1 PFKP PFN1 PGD PGK1 PHB1 PHB2 PICALM PKM PLEC PLOD1 PLS3 PLSCR4 POSTN PPFIBP1 PPIA PPP2R1A PRDX1 PRDX2 PRDX6 PRMT1 PRXL2A PSMC1 PTX3 PXDN RAB10 RAB11A RAB14 RAB1B RAB2A RAB35 RAB5C RAB6A RAB7A RAB8B RALA RALB RAN RAP1B RASIP1 RELN RNH1 RP9 RPN1 RRAS RSU1 RTN4 S100A11 S100A16 S100A9 SAR1A SEC22B SEC31A SEMG1 SERPINE1 SERPINH1 SLC25A5 SND1 SPTAN1 SPTBN1 SREK1IP1 SRPX STOM SYTL4 TCP1 TGM2 TGM3 THBS1 TIMP3 TINAGL1 TJP1 TLN1 TMEM33 TPI1 TPM1 TPP1 TST TUBA1C TUBB TUBB4B TUBB6 UBA1 USO1 VAT1 VCP VIM VPS35 VWF WDR1 XRCC5 YWHAB YWHAG YWHAQ YWHAZ
Column: 41467_2024_51918_MOESM9_ESM.xlsx-Curated-PM-Unnamed_1; 41467_2024_51918_MOESM15_ESM.xlsx-FIG_3C-E-Unnamed_1; 41467_2024_51918_MOESM15_ESM.xlsx-FIG_4A-B-Unnamed_1; 41467_2024_51918_MOESM15_ESM.xlsx-Supp_FIG_4A-B-Unnamed_1

Genes (37): ACTR3 AFDN AHNAK ALDOA APRT ARF6 ARGLU1 CCT8 CD99 CDH5 CFL1 CLIC1 COPG1 CTNNA1 CTNNB1 CTNND1 GPX1 GSTP1 HLA-B HNRNPA2B1 JUP KIAA1217 LYPLA2 PECAM1 PFN1 PPIA PPP2R1A PRMT1 S100A11 SEMG1 SND1 SPTBN1 SREK1IP1 SYTL4 TJP1 TPI1 VPS35
Column: 41467_2024_51918_MOESM9_ESM.xlsx-Bvs-_Log2_0_5-Unnamed_1; 41467_2024_51918_MOESM15_ESM.xlsx-FIG_4C-Unnamed_1

Genes (29): AFDN AHNAK ARF6 ARGLU1 CAV1 CD99 CDH5 CFL1 CLIC1 CTNNA1 CTNNB1 CTNND1 DNM1L GSN GSTP1 HLA-B JUP KIAA1217 KRT6B LYPLA2 MARCKSL1 NT5E PECAM1 PRDX6 S100A11 SEC22B SREK1IP1 SYTL4 TJP1
Column: 41467_2024_51918_MOESM9_ESM.xlsx-BAvs-_Log2_0_5-Unnamed_1; 41467_2024_51918_MOESM15_ESM.xlsx-FIG_4D-Unnamed_1

Genes (54): ADAMTS4 ANGPT2 AP2A1 C1QTNF5 CALR CANX CCT3 CLU COL18A1 COL4A2 DCD DDOST DPM1 EFEMP1 FN1 GNB1 GSN HSPG2 HTRA1 ILK KCTD12 KPNB1 KRT6B LAMA4 LAMB1 MARCKS MMRN1 MMRN2 MYL12A MYO1B NID1 NTN4 PDIA3 PDIA6 PHB2 PICALM PLSCR4 POSTN PTX3 PXDN RAB10 RAB7A RALB RELN RPN1 RRAS S100A9 SAR1A SERPINH1 SYTL4 THBS1 TINAGL1 TJP1 TPP1
Column: 41467_2024_51918_MOESM9_ESM.xlsx-BAvsB_Log2_0_5-Unnamed_1; 41467_2024_51918_MOESM15_ESM.xlsx-FIG_4E-Unnamed_1

Paper: PMC11374903 (part 2 of 2)
